Paper: PMC7525156
Gene lists read by software from the paper's tables and supplementary files (Rummagene). Names were converted to human gene symbols, whatever the organism studied; row order is not kept.

Column: fgene-11-540724.nxml--Gene
Caption: within linkage disequilibrium (r2 < 0.1) were matched to either BCAC or ATLAS datasets (**Table 1**)  Top GWA SNPs associated with glucose-metabolism phenotypes and breast cancer riskFasting glucose Breast cancer: OncoArrayPROX1G6PC2GCKRADCY5SLC2A2PCSK1AC006045.3GCKSLC30A8PPP1R3BGLIS3CDKN2B-AS1ADRA2ATMEM258MTNR1BCTD-2210P24.6MADDPDX1VPS13C/C2CD4A/BFG, Breast cancer: ATLAS-CGEMSRNU1-70PBTBD7P2CRY2ACP2PDX1-AS1NPM1P47FG, Breast cancer: ATLAS-GEEAPROX1-AS1SNX17ABCB11FADS2FG, Breast cancer: ATLAS-GEEABFasting insulin Breast cancer: OncoArrayCOBLL1ZNF12/AC073343.13RP11-115J16.1FI, Breast cancer: ATLAS-CGEMS
Genes (21): ABCB11, ACP2, ADCY5, ADRA2A, COBLL1, CRY2, FADS2, G6PC2, GCK, GCKR, GLIS3, MADD, MTNR1B, PCSK1, PDX1, PPP1R3B, PROX1, SLC2A2, SLC30A8, SNX17, TMEM258
